Paper: PMC5938607
Source: Rummagene, which extracts columns of genes from supplementary tables. Genes are given as human symbols even where the study used another organism, and not in the table's order.

Column: 12953_2018_Article_132.nxml--Gene
Caption: study it has shown that nonsyndromic pathologies related proteins were associated with cholesterol-rich microdomains [2**5**]  Proteins associated with Non-Syndromic Hearing Loss segregating with caveolae in SL pericytes. The table shows proteins implicated in nonsyndromic hearing loss pathologies segregating with caveolae in treated and untreated cells. The highest number of unique peptides identifying the proteins is given in the table (n CTRL and n GTM) as well as their UniProt identifiers. The proteins myosin heavy chain 14 (MYH14), myosin heavy chain 9 (MYH9), Wolframin (WFS1), Lysyl-tRNA synthase (KARS) have been previously described in the SL. The proteins Diaphanous 1 (DIAPH1), MYH14, MYH9, unconventional myosin VI (MYO6), Radixin (RXD), TRIO and filamentous actin binding protein (TRIOBP), Taperin (TPRN), WFS1, KARS, Serpin B6 (SERPINB6), tight junction protein ZO-2 (Tjp2), polyribonucleotide-nucleotidyl transferase (PNP1), segregated with caveolae in both in untreated and GTM treated cells. One protein, Calcium integrin-binding family member 2 protein (CIB2), exclusively segregated with caveoale in untreated cells and two proteins Methionine Sulfoxide Reductase B3 (MSRB3) and Coiled Coil Domain Containing protein 50 (CCDC50) segregated exclusively in GTM treated cellsDIAPH1MYH14MYH9MYO6RDXTRIOBPTPRNWFS1KARSSERPINB6TJP2PNPT1CIB2MSRB3CCDC50
Genes (15): CCDC50, CIB2, DIAPH1, KARS1, MSRB3, MYH14, MYH9, MYO6, PNPT1, RDX, SERPINB6, TJP2, TPRN, TRIOBP, WFS1
